Paper: PMC11684044
Gene lists read by software from the paper's tables and supplementary files (Rummagene). Names were converted to human gene symbols, whatever the organism studied; row order is not kept.

Column: 12864_2024_11176_MOESM1_ESM.xlsx-Table_S17-Unnamed_3
Genes (24): FMO5 CDC14A TYR NOS3 SMOX KRT14 PTPN11 CLDN4 ERO1A KRT13 PTPRU AKR1C3 AKR1C1 EGLN2 SSH2 KRT17 CLDN3 FAXDC2 KRT75 KRT5 CYP46A1 CYP27A1 PTPRK PTPRZ1

Column: 12864_2024_11176_MOESM1_ESM.xlsx-Table_S18-Unnamed_4
Genes (16): MMP9 COL5A1 COL1A2 PPIF PPIA B3GALT4 COL1A1 COL5A2 PPIL1 PPIH COL3A1 INMT TGM3 ANPEP FKBP4 B3GALT5

Column: 12864_2024_11176_MOESM1_ESM.xlsx-Table_S20-Unnamed_2
Genes (57): RPL7 TCP1 RPS12 TSHB GSPT2 TFB1M MTMR14 GON4L RBM24 ACMSD APOB ZSWIM8 RFC5 DUSP29 TAS1R1 TXLNB SLC16A7 FAM107A ARHGEF2 FOXO4 CACNG1 GPM6A MRPL3 ANP32A VIPR1 SLC12A1 TRIP12 STARD10 DPP8 RPL9 MPDZ OXGR1 RPL37A SUMO2 TRIM72 VGLL2 INMT RPS27A ZXDC PDIA4 SLC13A1 PPP1R3A IDNK RPL34 PFKM FGB STX7 SMPX CDCA7 RPS15A SHMT2 RPL31 CCDC33 CACNA1S RPL32 RPL27 USF3
